Paper: PMC6856906
Gene lists read by software from the paper's tables and supplementary files (Rummagene). Names were converted to human gene symbols, whatever the organism studied; row order is not kept.

Column: jcav10p6618.nxml--Hubgenes
Caption: proteins and different protein-protein association strength. Five modules for upregulated-hypomethylated genes (Fig. S1B-F) and **3**  Expression validation of 12 upregulated-hypomethylation and 4 downregulated-promotor hypermethylation hub genes by UALCANTOP2AMAD2L1FEN1EPRSEXO1MCM4PTTG1RRM2PSMD14CDKN3H2AFZCCNE2EGFRFGF2BCL2PIK3R1
Genes (16): BCL2 CCNE2 CDKN3 EGFR EPRS1 EXO1 FEN1 FGF2 H2AZ1 MAD2L1 MCM4 PIK3R1 PSMD14 PTTG1 RRM2 TOP2A
